Paper: PMC12796491
Source: Rummagene, which extracts columns of genes from supplementary tables. Genes are given as human symbols even where the study used another organism, and not in the table's order.

Column: 41598_2025_Article_31087.nxml-Table_4-Gene
Genes (5): ACER2 CDKN1A PPM1D TIGAR TP53INP1
